Paper: PMC12051277 (part 6 of 7)
Source: Rummagene, which extracts columns of genes from supplementary tables. Genes are given as human symbols even where the study used another organism, and not in the table's order.

Column: 12943_2025_2320_MOESM6_ESM.xlsx-S5_03_DEPs-Genes_2
Genes (1244): P4HB, CAPN1, CRYZ, DIS3, KRT72, PODXL, MYDGF, HSPA8, DLST, CPSF3, TSPO, TRMT6, ARID2, S100A13, SMAD5, CNN2, VARS1, LGALS8, CDK2, ASL, APMAP, PCYOX1, TXNDC12, PCNA, SERPINE1, SACM1L, TBC1D23, GDF15, NDC80, TMX2, UBE2L3, FTO, SPDL1, RAB3GAP1, LETM1, VDAC1, FASN, EXD2, ACAT2, PPIF, APPL1, BAG5, BCKDHA, BAG4, MNAT1, CRYZL1, YARS2, CHAC2, EXOC1, GSS, ZC3H15, CPNE1, USP7, ABHD6, NAA25, PSMC4, SAE1, CSTB, SBSN, MYL6, ILF2, PAFAH1B1, EIF2AK2, POLD1, NLE1, SET, SRSF3, EXOSC10, NUSAP1, ZC3H11A, RTCA, PAFAH1B2, DYNC1H1, EIF3L, ALDH4A1, KTN1, PUM1, GNG12, MYBBP1A, OSBP, ETS1, KANK2, PRXL2C, KRT78, ERLIN2, ERAP1, BCL2L12, SUZ12, EHD4, MAP2K2, CYB5R3, P4HA1, RPLP2, PKM, KARS1, PFKM, NF2, EXOC2, SNTB2, PYGL, MYO1B, VMP1, TBC1D15, RBMS1, KIF3B, SEC24D, SKIC8, TMED10, NSF, THOC5, KPRP, HSD17B12, CHMP7, VPS29, TPD52L2, BUB1B, G6PD, ISOC1, LRRC47, DDX42, CCDC22, CHID1, PES1, SKIC3, GDAP1, POFUT4, S100A4, CCT8, CTDSPL2, CAPN2, ASF1B, SSR4, DPYSL3, PDHB, CHD1L, MRPL37, PGM3, PRIM1, HEXIM1, NECAP1, DHRS7, SERPINB12, TAX1BP1, RAVER1, CLTC, TKT, RAC1, SLC25A22, MAGED1, GABARAPL2, CSTF1, POLR2B, RAB4A, DDX3X, CLPB, ANXA3, DCTN5, WAPL, ARF4, HSPA14, EIF4A1, CUL4B, SAMM50, CALML5, DDX47, CCT3, SIGMAR1, CLPTM1L, CDC42EP2, RPIA, XPO7, PPP1CC, DHCR24, MEX3C, AFG2A, CD55, TUBA4A, CAMKK2, CD47, CCT6A, HMGCS1, PDIA4, KRT13, COMMD7, IDH3G, IARS2, CNDP2, GNA11, AP3M1, GPI, LDHB, RBBP7, ITCH, DDX5, QRSL1, NDUFA11, UCHL5, ANKRD13A, GLRX3, STOML2, ZFP91, YWHAQ, PIP4K2B, UBE4B, PSMC5, KPNA1, KPNA2, ITFG1, OSBPL11, RPN1, PALLD, CAMK1, CYB5R1, CSNK2A2, MPRIP, SNX21, EIF2B2, TBL1XR1, LANCL1, ATP6V1A, HSP90AB1, ATP5MG, FHIP2A, KRT6A, CHIA, DAP3, COL6A1, NCAPG, SRGAP2, ATIC, COX20, FAF1, MAP9, HADHB, NUP133, XPNPEP3, PSMB5, SCGB1D2, SEC22B, RUVBL2, AGK, DOCK7, HACD2, PRDX2, DDX24, ACOT9, EXOC4, UBE2T, F11R, CSK, PPIE, ETFDH, MAD2L1, ARHGAP1, OCIAD2, MON2, PDIA3, ZMPSTE24, SQSTM1, STMN2, TES, SMS, RPL7, DECR1, GET4, GSPT1, TPM3, ENPP4, DSP, RELA, ITSN1, PPP2R2A, FLII, PNPT1, SRI, PGAM5, POLR1B, MKRN2, FHOD1, RPS8, PPP5C, PUF60, NUDC, LAS1L, NCEH1, PSMC6, ACADVL, RRP1B, COPG1, S100P, AK3, HSD17B4, PEPD, ERGIC2, KRT16, KYAT3, HAUS3, GTPBP4, TBCB, RBM33, EIF4G2, RHEB, TAGLN2, ADK, IDH2, TMEM209, PSMC1, COPZ1, PGM1, TMED2, ATL2, TRAM1, DNM3, MACROH2A1, PSMD6, TARS2, ALDH7A1, UQCRFS1, ACAD10, TRMT61A, HMGB1, PPP6C, MDH1, RALY, BIRC2, ALB, TTC27, PRKACA, NXF1, FSTL1, LDHA, ECM1, MAEA, TRIM47, EHHADH, PI4KA, NUF2, CCT7, POLDIP2, BAIAP2L1, HMGA1, AP2M1, GNL3, PSMA4, RCL1, HSPA6, GOT1, NCLN, PEX1, PUM3, DLAT, KIF11, HK1, FKBPL, HSPH1, VDAC3, MAPK14, TRAP1, PPP2R5D, RPS9, MPG, GCDH, HYOU1, GAPVD1, NOC4L, MAPRE2, TCP1, AVL9, BAP1, COPA, DICER1, UNC119B, PLEC, NPTN, RAB7A, AIMP2, ITGB1, PTBP3, RPF2, GMPS, PPP1R8, POLR3C, CDV3, RPS7, SLC25A13, TXNL1, ALG9, FMR1, LGALS7, IRF2BP1, KPNB1, UGGT1, OGA, DHX9, RPL11, CCDC6, IL1B, SLC23A3, POF1B, MOV10, IQGAP1, SPOUT1, USP47, GHITM, PSMD2, NUCLEOLIN, CIP2A, GOT2, MTRR, RTRAF, GLS2, TMUB1, CDSN, EPRS1, PHLDB3, SMCHD1, ZG16B, DDOST, SUCLA2, PSMG1, PRKCSH, ELAVL1, LRATD2, PTK7, KIF5B, IMPDH1, IMPDH2, APOD, CEP97, OGT, PPP2R5E, MACROH2A2, KRT5, ELAVL2, RACGAP1, MRTO4, LNPK, CAB39, HSPA9, AGPAT3, B4GALT5, FLNA, IFITM3, AASDHPPT, MAN1A2, WDHD1, PLRG1, TASOR, CSNK2A1, FHL1, ACTL6A, RDX, GTPBP3, GCLC, CYCS, BASP1, TATDN1, OLA1, DDX6, CKAP2L, CDKN3, EXOSC9, LYAR, KRT71, PTPN11, FUT8, DDX56, SEPTIN2, RAB18, SHMT1, SLC16A3, NGLY1, PTBP1, PSAP, ZW10, SRP72, RACK1, DUSP3, ITPK1, MVD, OTUD6B, PRPS1, AHCY, DNAAF5, IFT74, TIPRL, DDB1, VPS35, UGDH, PDP1, MTHFD1L, NVL, PURA, R3HCC1L, SON, CTPS2, HSPA5, RAB12, SCML2, RNF213, ITIH2, NUDT5, AKT1, BTAF1, UHRF1, TOMM70, EXOSC7, TNPO1, CPSF1, NDUFA8, EXOSC4, RABGAP1, KRR1, SWAP70, CNBP, NKRF, NMRAL1, HSPA4, RUVBL1, PHC2, CCAR2, UTP15, SERPINB6, LNPEP, MCM3, AP1G1, ARHGAP5, MBOAT7, XXYLT1, SART3, DSCC1, ATP1A1, MCM5, GRPEL1, KRT77, REEP3, AQR, ANXA4, PABPC1, NDUFA5, PARVB, HS1BP3, RPS16, AP3S1, RPL27A, UTP4, FASTKD4, INTS7, ITGA5, PSMB7, PFN2, UQCRC2, AIFM1, GMPPB, MARK2, UNG, PRB3, MAN1B1, L3HYPDH, CARM1, ACADM, RAB10, PHB2, RANBP2, KATNA1, RALA, SPTBN1, KRT80, MSN, NDUFV1, MTHFD1, ACY1, WDR5, XPO1, SUCLG2, PRPF19, PRUNE1, MPST, NSUN2, TOM1L1, RPL6, USP19, FAM241B, IGF2R, PSMG2, FAM120A, CSNK1E, SRM, TAF5, MAF1, EIF2B1, POLA1, NUDCD1, LTA4H, COG4, MGAT2, EIF4A3, KIFBP, EZR, HADHA, MAP2K6, PCYT2, STT3A, PIR, FXYD5, QTRT1, MAVS, VCP, PSME4, WDR82, POM121C, LRPPRC, CDC27, POGZ, ALDH9A1, SLC25A10, MTPAP, DDX39A, GNL3L, DYNC1LI2, NRBP1, KRT18, UBE2N, TTC28, PPP1R2, RPS27, PGM5, RPUSD2, ABCF2, RHOG, VPS16, GINS3, PSMD11, NUP93, STK24, EFL1, NUP107, FARSB, CISD2, ADPRS, DLD, ATP6V0D1, TIMM44, PITPNB, IFIT2, MOGS, TK1, POLR2C, NQO1, ROCK2, ANKMY2, H3-4, S100A8, RBM14, EEF1G, PLEKHA5, ALG13, TACO1, ZBTB21, VWA8, SLC38A1, AURKA, UBE2K, STAT1, GNB2, TUBGCP2, ATG4B, PRKAR1A, TMX1, NAA15, TPX2, POLR3E, EIF4G3, CRIP2, PFKFB2, RPL36A, RAB1B, PDCD6IP, NUP205, CYP20A1, LZIC, UBE2C, FLG2, SMAD3, YBX1, SEPTIN10, LAP3, ARCN1, MYOF, SENP3, GPN1, USP14, DNAAF10, LCP1, MUL1, NUP214, PSMD3, SBDS, RFC5, TIMMDC1, IFT25, NCOA5, AHNAK, SERPINB3, CASP3, RPL38, ABCF3, OPA1, CDK1, DCK, TMEM165, DDX17, SUPV3L1, H1-4, AURKB, PET100, PHKA1, DHX30, TPRG1L, AMDHD2, DHX16, RO60, COPG2, NDUFS2, TRIP13, P3H4, KRT2, RPL36AL, PSMB1, CPOX, SLIRP, RPS14, MRI1, ILKAP, GTF2I, THOC3, SLC39A14, CSRP2, CHP1, GCC1, LRIF1, TMED7, RFC4, PEA15, RAP1A, HOOK2, HNRNPR, A2M, AZGP1, GTF3C5, BZW2, CD99, NONO, NF1, LACTB2, MRPS18B, KIF1A, NPEPPS, STK17A, COX6C, TMEM230, IPO7, RTN3, DHRS4, NIFK, NFIB, PBXIP1, UEVLD, PFDN6, FLNB, CORO1B, SRPRA, TOP1, MNT, NSD3, ATP5F1C, ACTR1A, SNX6, PHLDB2, GOPC, DLGAP5, NFKBIA, ATP13A1, STK39, SEC24A, KIF2A, CASP14, HSP90B1, PLCG2, RNH1, OGFOD3, TONSL, VAPB, IGF2BP3, UTP18, SNRNP200, TGM2, ARFGAP2, CCDC154, COX17, C1orf52, HMGB3, PABPC4, PSMA7, ACSS2, YARS1, GLYR1, SEC61A1, DNAJA1, ZC3HAV1, WDR26, PSMA3, LCN1, OSGEP, DSC1, DRG2, TRIP12, AK5, NIPSNAP3A, MAD1L1, WDR1, DARS2, EIF2D, NFKB1, GC, HNRNPL, EXOC8, COG3, PI4KB, HLCS, SGPL1, HSPE1, STARD9, NUP155, SLC39A7, GNAS, LAMB3, UBAC1, PITRM1, MAP1S, CALCOCO1, KHDC4, TRIM25, EPHX1, SLC25A12, HDLBP, CKAP5, UBE2V1, TGM3, HTRA1, UBA1, PKP4, PLCG1, AGR2, TOR1A, COPS6, MAP4K5, BKGD, STEAP3, CTPS1, SUGT1, PRDX4, PRKAG1, ATG7, STRAP, TNS3, ATG16L1, DARS1, TYMS, KRT9, ANXA6, RAB14, SORD, UGP2, HEATR6, ADAR, SEC24C, CALML3, EXOC3, CORO1C, APOE, LANCL2, GBE1, FKBP8, QKI, ATL3, CMSS1, ELAC2, S100A9, HAT1, CAPZA2, VAT1, TKTL2, SERPINA12, SF3A2, PIN1, APOB, KRT10, SLC1A5, SPIRE1, PTPRK, METTL16, NOMO1, SH2D4A, SLC25A5, MDH2, SEC23B, PPP4R3A, BIRC6, RBM4B, CLIP1, KIF2C, BAG2, SERPINB8, CCDC137, WDR48, XIAP, DDX19A, LARP7, VMA12, SRP68, AGL, EIF3I, TNFRSF21, SRXN1, COX7C, VDAC2, LMO7, PANK2, SCARB2, PRDX3, IMMT, CYP51A1, PPP4R1, S100A7, SMARCD1, PPARD, EIF2B3, UAP1, GRB2, POLR1A, VPS53, NEDD1, UMPS, RRM2, ACBD3, WDR43, TUBAL3, PRDX1, ORMDL2, NCAPH, YES1, ORC3, PPP1CA, SMC5, MINDY3, EGLN1, PRADC1, MIB1, CCNK, TUFM, PRPF3, GART, PGLS, WARS1, PFDN2, DCPH1, POFUT2, CUTA, SERPINC1, PPP1R18, TNPO2, SPATS2L, PIK3C3, GCN1, FDPS, RPL8, COPB2, HADH, PLXNB2, ARHGEF5, EIF5B, PAM, COPS8, PPP1R7, RSL1D1, BZW1, MRPS15, JPT2, DCAF13, AGAP3, COL6A2, KIFC1, EPS8L2, TBCD, PSMC2, PRKCI, LIN9, PSMB6, DDX54, IK, MRPL41, SLC25A11, CAND1, VAMP7, LUC7L2, PA2G4, LIMS1, LMNB1, GSN, TRMT5, TXNRD1, ARHGEF7, DSTN, MMP14, RALGAPB, SMAP2, DNASE2, OAS3, QTRT2, ULBP3, GALNT2, MTPN, ZMYM2, STMN1, NUP85, EIF3D, AIDA, APOA2, EIF4G1, AHCYL1, NARS2, GPHN, LYPLA2, DSG1, UBA6, DNAJC5, SPTAN1, HARS1, TP53I3, MYCBP, ETFB, DPYSL2, TGFB1I1, EIF2S1, PRR11, ACTR1B, FAHD2A, STAG2, FKBP5, TRIT1, ACACA, NDUFS1, TIAL1, LONP1, CDK5, CLPX, PDE12, OGDH, TBC1D5, DDX46, CIAO1, CD59, RAB2A, AACS, DNM1, MANF, SERPINB1, PSMD13, ATXN2L, TADA1, GNL2, DDB2, NUP210, EEF1A2, EML4, NDUFAF7, USO1, GSK3B, DDX39B, PTPN1, PSMD1, XRCC5, GPS1, CUL3, NELFB, PGM2L1, SQOR, DDX51, RIOX2, CWF19L1, ANXA2, QPCTL, DNPEP, SORT1, HNRNPA1, SLC12A2, SOD1, MTCH2, ANKRD30B, RPL4, PREPL, HSP90AA1, GANAB, HNRNPH2, PTGES, TMEM38B, USP5, ENSA, CCNB2, MTA2, RPS13, RPL18A, ADD1, SERPINE2, PPAN, OSBPL10, CPNE3, ANXA5, EHBP1L1, SH3PXD2B, CMTR1, ELP4, FADS2, SND1, PTPN23, PAM16, GLB1, PELO, HDGF, MYO5A, PGRMC1, FNTB, FAM3A, EEF2, GMPPA, THUMPD3, PSMA6, ACO2, DCAF7, DNM1L, CCT4, MAP2K3, GSK3A, NOL11, COG5, UFD1, BUB3, LYPLAL1, TSR1, SMARCE1, FKBP4, ALDH1A3, TBL3, FAM91A1, MKI67, CCT5, C1QTNF3, STT3B, PPP4R3B, CSTA, FLNC, RPS3, TPMT, POP1, POR, NUCB1, MCAT, EPS15L1, HBS1L, NMI, C1orf174, GNAI2, S100A2, CNPY2, STAT2, DYNC1LI1, PHB1, ACAP2, TWF2, ACTN4, RPS6KB1, MAP2K4, PM20D2, PSMD8, HRNR, NSDHL, RDH11, KRT14, CKAP2, TMEM70, WDFY1, NARS1, PLOD3, HECTD1, MRPL11, POLD3, KRT1, JUP, PSAT1, APOOL, RPL7A, RBM25, UQCRC1, MAT2A, AHSA1, ACAT1, TARS1, AARS1, APEH, ASAP2, FSCN1, PPFIBP1, PARP1, CUL1, NAT10, ME2, FNDC3B, ARPC2, TFIP11, PRKDC, KCTD12, ARL8B, SEPTIN11, ESYT1, CGAS, BUD23, LIMK1, TCERG1, IFIT1, HM13, LMNA, METTL2B, SEC14L2, TRRAP, CAP1, RAP2A, PANK4, CDC25C, RECQL, UBR7, DLG1, TLN1, PSMG3

Column: 12943_2025_2320_MOESM6_ESM.xlsx-S5_03_DEPs-Gene_2
Genes (1249): CYP51A1, COG3, SAE1, FLNC, HAT1, POLR3E, DDX19A, PUM3, TRIT1, C1orf174, RUVBL2, MVD, TBCB, CARM1, B4GALT5, CAPN1, DNAJA1, GPS1, TP53I3, EPRS1, MCAT, CUL3, VAPB, CCT6A, HSPA14, FASTKD4, BMP8A, AQR, AHNAK, RBM33, EML4, EIF3I, PUF60, TMED7, PELO, RPN1, MAP2K3, METTL2B, SMARCD1, NDUFA8, ILKAP, CNPY2, KRT10, PSMD6, ME2, BAIAP2L1, LAS1L, TPMT, TOMM70, MAPRE2, DYNC1H1, SKIC8, RPL4, TMX2, ACACA, C1QTNF3, S100A2, CISD2, NARS1, ACTR1B, PGLS, TMED2, RBBP7, TMEM165, CHAC2, SET, KIF1A, MOGS, ZC3H15, LRRC47, EPS15L1, ILF2, SBSN, AFG2A, CSRP2, ALDH7A1, RELA, LIMK1, MKI67, PIN1, CUTA, PFN2, AHSA1, HLCS, NQO1, RSL1D1, STARD9, FLNA, HSD17B4, L3HYPDH, CPNE3, SEC14L2, ANXA6, RPS8, PGM1, ACTL6A, COPA, UQCRC2, EXOC4, RNF213, AP3M1, POFUT4, AP1G1, AASDHPPT, QTRT2, AGAP3, NSDHL, WDFY1, COPG2, DDX56, MTHFD1, SMS, TBL3, DHX30, ATIC, ITPK1, COPB2, WARS1, RPL8, MPST, SCGB1D2, PFKFB2, IFITM3, KRT71, SMAD5, SCARB2, S100A13, CSK, PSMB6, LMNB1, BASP1, RABGAP1, SPIRE1, MCM3, RPL36A, KHDC4, RPLP2, DDX51, DICER1, TSPO, OAS3, PANK4, CPSF1, PSMC1, PLEKHA5, AHCY, HSPA5, ATXN2L, RBM25, CDV3, SNTB2, MYOF, LETM1, VAMP7, DDX46, MYL6, OPA1, ALDH4A1, S100A7, HTRA1, PRKACA, CALCOCO1, IL1B, PPP2R5E, LNPK, LIN9, DDOST, SERPINE2, EEF1G, KRT16, KARS1, EIF4G1, GART, C1orf52, HNRNPR, RAB14, NUP155, FLG2, LYAR, IPO7, PPP2R5D, TKTL2, SLC25A10, HK1, RAB7A, CCNB2, POLR3C, SEC61A1, SLC12A2, SRGAP2, TASOR, GNAI2, NCEH1, CCAR2, BZW2, AURKB, ZMPSTE24, PKP4, CPNE1, RANBP2, RHEB, ABCF2, GABARAPL2, ECM1, CD55, DYNC1LI2, SON, DSTN, PABPC4, SEPTIN2, NSD3, PARP1, NFIB, KRT18, HADHA, ARHGEF7, TRMT6, G6PD, HADHB, CDSN, NDUFA5, HSPE1, PI4KB, WDR1, FARSB, CIAO1, DYNC1LI1, PLXNB2, CD99, CAB39, HADH, ELP4, UEVLD, KIF11, LMO7, MAN1A2, TXNL1, GHITM, UFD1, UBE4B, XXYLT1, PSMB1, AKT1, MYBBP1A, TUBAL3, TONSL, KTN1, ATP5F1C, AGK, COX7C, BUB3, TRRAP, F11R, TXNDC12, ANXA3, UBAC1, RALA, DNPEP, NKRF, APMAP, PRB3, YARS1, PPP4R3B, EIF4A1, CRYZL1, LDHA, LCP1, ADD1, HNRNPL, EXOSC4, EXOC2, HACD2, KPRP, ACADVL, CMSS1, UBE2N, ORMDL2, H1-4, RBM14, IFIT2, DUSP3, PTBP1, GTPBP4, USP47, PGM5, SRSF3, ENPP4, TES, DCAF7, MBOAT7, SEC24A, CLPTM1L, PNPT1, PPARD, RALY, BAG2, KIF5B, KRT2, NDUFV1, COG4, PEPD, PPP1R7, FHL1, RPS9, PTGES, DIS3, SRXN1, LUC7L2, ZBTB21, FKBP8, SRPRA, PRPF3, VWA8, KRT9, PYGL, CKAP5, LRATD2, SLC25A22, CAND1, PIR, PRDX3, CSTB, PSMG3, FAM120A, MRPL41, CHMP7, PCYOX1, NLE1, MARK2, AVL9, CORO1C, WDR5, ELAC2, PDP1, HRNR, SNRPG, EIF3L, PODXL, NUP205, RPS27, TARS2, PSMA6, NUP210, ROCK2, AIFM1, HMGCS1, NUDC, CSNK2A1, PAM, TMEM70, PKM, EIF5B, MAPK14, TGFB1I1, ACO2, DCK, SLC25A13, PIK3C3, S100P, CDC25C, LGALS7, TMX1, PRKAG1, PURA, TAX1BP1, DPYSL2, DLAT, CDC42EP2, TPRG1L, ATG16L1, EXOSC9, FDPS, AIMP2, MAP9, LRIF1, NUCLEOLIN, NUP133, CAP1, AACS, CSTA, CTPS2, ARL8B, MPRIP, CASP3, RAB4A, HSP90AB1, SQOR, ACTN4, TMEM209, QTRT1, RFC5, TAGLN2, PLRG1, AARS1, RPL36AL, SUGT1, OSGEP, ACBD3, ANKRD30B, COMMD7, KRT6A, YWHAQ, AGR2, ADPRS, APOOL, OLA1, FSTL1, STK17A, ACAT1, OSBPL10, ULBP3, SH2D4A, PALLD, STK39, PRIM1, SERPINB1, XRCC5, IGF2BP3, PHC2, GNA11, PCNA, WAPL, POR, CNDP2, MDH1, NUSAP1, SUZ12, CLPB, HSPA6, IMPDH2, SQSTM1, RAB3GAP1, EXOC1, VDAC3, MTRR, ACAP2, ATP6V0D1, PRR11, NVL, NAT10, GALNT2, FAF1, STAG2, POP1, SERPINB12, RPL7, PPP1R8, RTRAF, ARF4, IMMT, GCDH, CDKN3, ETS1, EIF4G2, MKRN2, RRM2, RECQL, GPN1, KRT1, VPS35, GCLC, BKGD, MAD2L1, TNS3, EEF2, CASP14, MUL1, SRI, GBE1, ZC3H11A, DNM1L, LARP7, GNAS, IQGAP1, HDGF, SERPINC1, EHHADH, EPS8L2, RFC4, SNX6, STEAP3, UTP4, TXNRD1, SH3PXD2B, DARS2, MYCBP, POLR2C, ZFP91, CDK1, SSR4, COX6C, POLR1B, DCAF13, GMPPB, CUL4B, APOB, RAB18, CHIA, ZC3HAV1, MAVS, BCL2L12, MRTO4, COG5, GCN1, VPS53, SERPINB6, DLG1, ANKMY2, TRMT5, CWF19L1, UMPS, KPNB1, GDF15, KANK2, FKBP5, HAUS3, CPOX, SEPTIN10, RDH11, PTPN11, PHB1, QPCTL, CRIP2, DNAAF10, NOC4L, S100A8, ZW10, USP14, AGL, AHCYL1, RALGAPB, OSBP, PSMB5, ALDH9A1, IK, ANXA5, UBR7, LYPLA2, POM121C, TTC27, IGF2R, APOD, TOR1A, DDX24, NEDD1, CSNK1E, UAP1, IFT25, S100A9, NUP93, PANK2, PBXIP1, RPS16, PPP1R18, STOML2, CCDC6, PI4KA, QKI, UBE2C, DOCK7, SLC16A3, TMEM38B, H3-4, ALDH1A3, PLOD3, RPL38, SEC22B, NSF, PSMC5, KIF2A, POLD1, HSP90B1, PSMC6, GRPEL1, SNX21, MRPL11, PPP2R2A, RO60, VMA12, GTF3C5, THOC3, NDUFS2, MAF1, VAT1, TADA1, DSCC1, SEC24C, NARS2, SERPINA12, HSD17B12, RPS13, POFUT2, METTL16, PLEC, UGGT1, KRR1, FMR1, GSN, ELAVL2, SMAP2, ITIH2, GMPS, UTP18, PFDN6, TLN1, ACADM, GSS, SORD, SPOUT1, TBC1D15, VARS1, VPS29, STRAP, EIF2S1, PPP6C, PPP1CC, NUP107, IRF2BP1, CNN2, GCC1, MGAT2, CTDSPL2, ATP5MG, FHOD1, KPNA2, POF1B, NUDT5, SMCHD1, MRPL37, RAB1B, WDHD1, TACO1, DDX39A, HSPA4, BZW1, TAF5, PSMA3, DDX6, HNRNPA1, RCL1, GSK3B, PPP5C, EXOSC10, DHX16, NCAPG, GNL2, UBE2T, AIDA, PRKCSH, SERPINB8, DNAAF5, PPP4R1, OGDH, SEPTIN11, SPTBN1, FAM3A, FLNB, EXOSC7, POLR1A, SF3A2, GLB1, KIFC1, CSTF1, CLPX, DDB1, ETFDH, HDLBP, CGAS, DHCR24, ALG9, RIOX2, TNPO1, MRI1, MYO5A, XPO7, LONP1, UGDH, CCT3, UQCRFS1, DDX5, REEP3, LACTB2, NAA15, RPS14, EZR, TIPRL, MNT, PSMA7, PAM16, NF2, TIMMDC1, PUM1, MAEA, GOT2, HEATR6, CDC27, YARS2, FAM91A1, ALB, DDX3X, VPS16, TRIP13, PRADC1, GLYR1, AK5, BUB1B, OCIAD2, PSMD1, DNM1, RAB12, MMP14, TYMS, ELAVL1, MYDGF, ATP1A1, A2M, SPTAN1, RACGAP1, CLTC, AP2M1, NIFK, HBS1L, GNL3, HYOU1, GNB2, TIMM44, LYPLAL1, LRPPRC, NUP85, NUF2, CPSF3, IFIT1, PITPNB, MINDY3, NDUFA11, ITSN1, DNM3, ACOT9, ABCF3, RPL6, FKBP4, PSME4, ORC3, PSMD8, ETFB, ATG4B, EHBP1L1, NUP214, DHRS4, PITRM1, UBA1, ARHGAP1, EIF2B1, KRT78, SLC38A1, CHD1L, RBM4B, AK3, STT3A, AGPAT3, UBE2V1, ERLIN2, PPFIBP1, GPI, DHRS7, CMTR1, TRAM1, NDUFAF7, MTPAP, FLII, MPG, EIF2B3, SBDS, OTUD6B, ASF1B, DECR1, CNBP, EXD2, CKAP2L, CHP1, GPHN, PSMC4, DNAJC5, GNL3L, MANF, ANXA2, CHID1, CCT4, MRPS18B, UCHL5, SGPL1, PTK7, PDIA3, CCDC154, PRPF19, NCLN, SERPINE1, CD47, ACAT2, MTHFD1L, GLS2, HM13, MAN1B1, DLGAP5, PREPL, NONO, KRT14, FHIP2A, FNDC3B, DRG2, IDH3G, HOOK2, HS1BP3, NAA25, EIF2D, MAP1S, PRXL2C, PDE12, LTA4H, CALM1, EFL1, SLC39A7, AP3S1, EIF2B2, NPEPPS, FNTB, WDR82, NCOA5, GNG12, SERPINB3, NFKBIA, CCDC137, PRUNE1, PPP4R3A, COPS8, EIF2AK2, CAPN2, KRT13, CYP20A1, ABHD6, SRM, EGLN1, RHOG, HECTD1, CTPS1, PLCG1, APPL1, PES1, PPAN, GTF2I, DDB2, KRT72, GSPT1, ITGB1, COPG1, SAMM50, SACM1L, RPUSD2, NPTN, NSUN2, HARS1, CUL1, MOV10, PPP1R2, DPYSL3, NMI, PDIA4, POGZ, POLD3, TMEM230, SEC23B, AURKA, OGA, CEP97, MEX3C, STAT2, RAB2A, USP7, EHD4, CIP2A, HEXIM1, KRT77, CCT5, TBC1D5, PSMD2, SWAP70, SLC25A12, TBC1D23, MACROH2A1, ANKRD13A, MIB1, SENP3, LAMB3, MTPN, STT3B, BIRC6, EEF1A2, TKT, BIRC2, MRPS15, PRKAR1A, PSMA4, PHB2, EXOC8, PRKDC, FKBPL, COPS6, MAP2K6, TARS1, CSNK2A2, SEC24D, ARFGAP2, TPX2, UBE2K, PRDX1, LAP3, KATNA1, TFIP11, PSMG2, MTCH2, TMUB1, PPP1CA, TWF2, RACK1, SKIC3, NUCB1, GINS3, COPZ1, ISOC1, UBE2L3, ACSS2, NMRAL1, CAPZA2, EIF4A3, DSG1, ZMYM2, MSN, PSMD3, NRBP1, FSCN1, MON2, LDHB, PDCD6IP, RDX, PRDX2, XPO1, RPL18A, DDX54, TSR1, GOPC, PRPS1, GTPBP3, PGM3, PM20D2, UHRF1, IDH2, PHLDB2, LNPEP, DDX47, DAP3, GLRX3, EEF1A1, DLST, BUD23, LANCL2, SRP72, UBA6, OGT, PSMB7, FAHD2A, PRKCI, ENSA, FUT8, S100A4, SLC25A5, RAP1A, BAG5, TPD52L2, NCAPH, NIPSNAP3A, GSK3A, YBX1, PLCG2, CAMKK2, ARID2, GRB2, CORO1B, DDX39B, CKAP2, CCNK, MTA2, HMGA1, PAFAH1B1, CAMK1, MAP2K2, ERGIC2, CCT7, ACAD10, TRAP1, EXOC3, KRT80, PSMD13, FADS2, TCP1, CDK5, INTS7, POLR2B, TRIM25, MAGED1, ASAP2, RPF2, APOE, PHKA1, DLD, STMN1, PPIE, SHMT1, KYAT3, WDR26, RPIA, BTAF1, PARVB, LMNA, MDH2, FTO, PSMG1, VDAC1, RAC1, ASL, STK24, MYO1B, STAT1, PET100, ALG13, MCM5, THUMPD3, SUPV3L1, FXYD5, VDAC2, HSPA8, SLC39A14, AMDHD2, PSMC2, PRDX4, NFKB1, TOM1L1, P4HB, TMED10, ERAP1, CRYZ, GOT1, CCDC22, RPL27A, MNAT1, TNPO2, HMGB3, PPIF, SART3, PSMD11, SMC5, XIAP, TGM2, LIMS1, SLIRP, QRSL1, YES1, SORT1, ANXA4, KIFBP, COX17, SMAD3, CYCS, HSPA1A, HSPH1, COL6A1, P3H4, GMPPA, SND1, IMPDH1, POLA1, PA2G4, AZGP1, SMARCE1, VMP1, P4HA1, NF1, PTPRK, KPNA1, SOD1, APOA2, ITFG1, HSP90AA1, PGAM5, ATP13A1, USO1, TK1, DDX42, SUCLG2, PAFAH1B2, CYB5R1, R3HCC1L, KIF2C, TIAL1, MAT2A, KCTD12, GANAB, DSP, LCN1, RAP2A, SRP68, RPS6KB1, CD59, UQCRC1, HSPA9, PHLDB3, TUBGCP2, HNRNPH2, IARS2, OSBPL11, SLC23A3, PGRMC1, MACROH2A2, SCML2, BAG4, NDC80, DCTN5, PSAP, NDUFS1, PABPC1, RAVER1, CALML3, TGM3, TUFM, ADK, IFT74, TOP1, UTP15, CDK2, TUBA4A, ARCN1, ARHGAP5, STMN2, MAP4K5, DSC1, DCPH1, TNFRSF21, TCERG1, UNC119B, JPT2, PCYT2, ESYT1, UGP2, XPNPEP3, PFDN2, LANCL1, RTN3, ADAR, TATDN1, PFKM, FASN, DDX17, PEX1, HMGB1, WDR43, FAM241B, CALML5, CYB5R3, NECAP1, KRT5, SLC25A11, GET4, EIF3D, PTBP3, PSAT1, WDR48, CLIP1, GAPVD1, GC, NOMO1, NELFB, RPL7A, ACY1, MAP2K4, TTC28, EIF4G3, PDHB, BAP1, PIP4K2B, SPATS2L, ARHGEF5, USP5, ATL2, JUP, DHX9, ZG16B, RRP1B, NGLY1, KIF3B, PTPN1, SLC1A5, APEH, SPDL1, DARS1, TPM3, TBL1XR1, ACTR1A, MAD1L1, RBMS1, LZIC, LGALS8, THOC5, PGM2L1, POLDIP2, ATL3, RUVBL1, COX20, CCT8, TRIM47, ARPC2, RPS7, TRMT61A, RTCA, ATG7, NXF1, EPHX1, USP19, RNH1, TBCD, SUCLA2, GDAP1, ITGA5, RAB10, NUDCD1, OGFOD3, RPL11, VCP, RPS3, ATP6V1A, TRIP12, PEA15, UNG, SIGMAR1, NOL11, COL6A2, ITCH, BCKDHA, DNASE2, SNRNP200, PTPN23

Column: 12943_2025_2320_MOESM6_ESM.xlsx-S5_04_Venn-DEPs-Unnamed_7
Genes (62): FAM241B, ENO1, SERPINB3, BAG2, PPARD, PGM1, RABL3, SERPINB12, CALML5, KRT14, MTPN, RPS25, GPX8, ABHD12, F11R, DSP, KRT2, LCN1, MPST, HPGD, CSTA, CALML3, GLUL, LRRC59, JUP, FTSJ1, S100A7A, PKP3, CAT, RPS14, KRT5, CHP1, B4GALT5, ABHD5, KRT17, SERPINB5, PEX19, SNX18, SERPINB13, PAXX, PCMT1, GRPEL1, HPX, KRT9, DSC3, KRT78, NHERF2, AZGP1, TXN, MAVS, IDE, GGCT, S100A2, VBP1, CASP14, KRT16, DMKN, ITGA6, KRT77, AK1, TPD52L2, SBSN

Column: 12943_2025_2320_MOESM6_ESM.xlsx-S5_04_Venn-DEPs-Unnamed_9
Genes (64): SNX18, IDE, SNRPG, PKP3, KRT14, NHERF2, FTSJ1, MPST, ENO1, KRT78, GLUL, MAVS, CALML3, RPS14, KRT9, VBP1, SERPINB5, RABL3, B4GALT5, PPARD, CALML5, CALM1, CSTA, LCN1, RPS25, KRT5, LRRC59, KRT2, PCMT1, S100A7A, MTPN, F11R, FAM241B, CHP1, HPX, SERPINB13, ABHD12, GGCT, HPGD, KRT17, SERPINB3, PGM1, DSP, TPD52L2, PEX19, AZGP1, AK1, GRPEL1, BAG2, KRT16, ABHD5, DSC3, KRT77, ITGA6, CASP14, SBSN, CAT, DMKN, S100A2, JUP, SERPINB12, PAXX, GPX8, TXN

Column: 12943_2025_2320_MOESM6_ESM.xlsx-S5_04_Venn-DEPs-Unnamed_13
Genes (193): IL1B, FXYD5, TPM3, TNFRSF21, POFUT4, S100A7, OCIAD2, KHDC4, POF1B, ENSA, C1orf52, IK, CDV3, NPTN, PIN1, PIK3C3, KRT71, STMN2, TPD52L2, PEA15, PFDN6, CRIP2, PAFAH1B2, PET100, HS1BP3, MRPL11, LAMB3, BKGD, HRNR, CD55, KRT14, S100A8, SOD1, TMEM230, UBE2N, RTRAF, CALML3, MYCBP, HMGA1, APOE, LGALS7, AHNAK, ENPP4, SBSN, AK3, SCARB2, TXNDC12, COX20, APOD, BASP1, CISD2, LZIC, DSC1, PRKCSH, PBXIP1, PHC2, DNASE2, CALML5, KRT72, TRRAP, AZGP1, LYPLA2, UBE2V1, CNN2, SLIRP, SRI, DSG1, ATP5MG, JPT2, CUTA, JUP, SET, RBMS1, DSP, KRT6A, POM121C, HMGB1, HSPE1, ZG16B, KRT77, COX6C, NDUFA5, GRPEL1, PPP1R2, PPIF, SNX21, UBE2L3, APOA2, TMUB1, SERPINB12, DUSP3, RPL38, GNG12, FAM241B, FSTL1, DNAJC5, CSTA, CHP1, HDGF, SLC38A1, BAG4, CDSN, KPRP, HEXIM1, PGLS, KRT16, MYL6, ADPRS, COX7C, MANF, SERPINB3, S100A13, SCGB1D2, MAVS, THOC5, KRT2, KRT9, LNPK, PGRMC1, KRT78, GINS3, BAG2, MRPS18B, SMARCE1, COPS8, HMGB3, EPS15L1, CD59, POLR1B, PPARD, KRT10, CYCS, ATXN2L, SMC5, PSAP, FLG2, TGFB1I1, ACAD10, VAPB, NDUFA8, CASP14, H1-4, PPP1R18, TGM3, P3H4, SRXN1, YBX1, F11R, MTPN, LCN1, PAM16, IFITM3, PIR, NDUFA11, S100A9, ULBP3, CDC42EP2, ORMDL2, GDF15, S100A2, KRT5, TAGLN2, GLS2, KRT1, MNT, AGR2, QKI, ITGB1, ARHGEF5, SERPINA12, C1orf174, RPLP2, CD99, S100A4, CNPY2, S100P, MRPL41, PTGES, PODXL, NUCB1, PRB3, PFDN2, COX17, STMN1, SQSTM1, CSTB, MPST, ETS1, ECM1, KRT80, CNBP, SERPINE2, SRSF3

Column: 12943_2025_2320_MOESM6_ESM.xlsx-S5_04_Venn-DEPs-Unnamed_15
Genes (195): PIK3C3, C1orf52, COX6C, TRRAP, KRT78, STMN1, SERPINA12, APOE, TMUB1, PGLS, DSP, COX17, MNT, CUTA, FXYD5, SCGB1D2, TGFB1I1, SET, NDUFA11, APOD, POF1B, TMEM230, TAGLN2, PTGES, S100A9, LAMB3, CYCS, S100A8, C1orf174, CD99, SLC38A1, NPTN, CSTA, POLR1B, CALML3, HMGB1, HSPE1, SNRPG, VAPB, STMN2, FAM241B, MPST, S100A13, PGRMC1, IK, CRIP2, CNPY2, GDF15, COX7C, MAVS, PAM16, DNAJC5, PIR, KRT71, ORMDL2, YBX1, SRI, CHP1, KRT6A, ENSA, ZG16B, FLG2, SNX21, KRT2, HDGF, SERPINE2, KRT5, GRPEL1, RPLP2, GLS2, DSG1, CD59, H1-4, IFITM3, CDSN, SRSF3, SQSTM1, SOD1, OCIAD2, F11R, KRT14, AK3, SERPINB12, PET100, PHC2, IL1B, MYCBP, ECM1, TXNDC12, PPP1R18, ITGB1, KRT10, KRT77, KRT9, ACAD10, LCN1, PRKCSH, DUSP3, SCARB2, CDC42EP2, AGR2, UBE2V1, LNPK, DNASE2, FSTL1, BAG4, RPL38, ETS1, MYL6, CDV3, BAG2, PFDN6, AHNAK, TPM3, NUCB1, APOA2, MANF, PPARD, POM121C, TPD52L2, PPP1R2, LZIC, TGM3, PEA15, PRB3, PPIF, CSTB, SRXN1, PSAP, KRT16, JUP, ENPP4, ARHGEF5, POFUT4, PIN1, PFDN2, CNN2, HRNR, ADPRS, PAFAH1B2, KHDC4, KRT80, SMC5, JPT2, PBXIP1, COPS8, SBSN, S100A4, MRPL11, HS1BP3, BKGD, PODXL, CALM1, S100P, ATXN2L, GNG12, KRT72, QKI, HMGB3, EPS15L1, UBE2L3, P3H4, ULBP3, ATP5MG, RTRAF, MTPN, NDUFA5, THOC5, KRT1, GINS3, HEXIM1, CNBP, SERPINB3, LYPLA2, CISD2, UBE2N, RBMS1, TNFRSF21, HMGA1, S100A2, AZGP1, DSC1, CD55, SLIRP, MRPL41, COX20, CALML5, NDUFA8, BASP1, CASP14, MRPS18B, SMARCE1, LGALS7, KPRP, S100A7

Column: 12943_2025_2320_MOESM6_ESM.xlsx-S5_04_Venn-DEPs-Unnamed_30; 12943_2025_2320_MOESM6_ESM.xlsx-S5_04_Venn-DEPs-Unnamed_32
Genes (12): BAG2, NAPG, VBP1, HGS, YBX1, FBN2, CAPS, PSMA3, RPL27, MAP4, YWHAQ, MED6

Column: 12943_2025_2320_MOESM6_ESM.xlsx-S5_04_Venn-DEPs-Unnamed_36
Genes (243): ERLIN1, CUL1, NUDT3, MCM7, PUF60, NUP155, EIF4A3, XRCC6, SUGP2, SNX6, TKT, TFRC, RNF213, SPATS2L, TNS3, ACOT9, FASN, PHAX, TACO1, NQO1, DDX39A, CHAMP1, RPN1, COPG2, WDR77, CDC5L, TARS1, DDX56, YBX1, TASOR, PSMD12, RELA, LGALS8, CBX8, WIZ, WDR33, SACM1L, PDE12, NCEH1, PLEC, RPS6KA1, RPS13, CNOT1, MAD2L1, AP3S1, SEC24C, RPL6, NARS1, LMNB1, APEH, RBM14, ZMYM2, AHCY, TXNRD1, TMEM43, RDX, HLTF, RAB13, SLC25A5, MCM5, CCDC59, EIF2S3, IMPDH2, LRPPRC, ATP5F1C, FASTKD4, RPL7, TWF1, PRPF3, WDR82, TIMM44, PSMB5, ASF1B, RTCA, PPAN, POP1, CCT6A, AP1M1, PNPT1, TRAM1, HSP90AA1, UAP1, CLTC, ESYT1, ERF, COPB2, CPNE1, POGZ, AGAP3, LNPEP, ITSN1, NCAPG, GSPT2, SLC12A2, STEAP3, MKRN2, FLNC, RPS8, SPAG5, EIF2D, HDLBP, CSRP1, ETF1, DLD, STXBP1, CSNK1A1, GSPT1, SPTBN1, RRM2, SMARCA5, FLNA, MCAT, EPHA2, PARP1, VDAC3, SF3B3, MTHFD1, CIRBP, MYOF, DNAJC2, GAK, SAMM50, KIFBP, UPF1, RAB1B, AP1G1, RHEB, RPS9, TGM2, RPL21, MAP2K3, GET3, YES1, FMR1, SNRNP200, DDX54, FLNB, RACK1, EML4, PPP4R3A, OSBP, EIF3L, GTF3C1, CYFIP1, POLR1G, AGPS, RPS23, DHX9, COPA, BUB1B, NUDCD1, DDX24, PRKDC, RANBP3, AHCYL1, GCN1, ACADVL, ALDH1A3, LIMS1, UTP18, GSR, DNMT1, PDS5B, IMPA1, GNPDA1, RPL3, FXR1, PLRG1, DPYSL3, SMC3, TMX2, PCYOX1, VARS1, DHCR7, TAX1BP1, TOP1, SND1, DPP9, CAPN1, HSPA4, TBL1XR1, PRPF19, TLN1, COPB1, GPD2, RPL18A, HNRNPU, PSMA3, PLAA, PRMT5, AIFM1, PPP2R5D, RPL4, ANLN, TRA2B, SEPTIN7, RPF2, PKM, WDR1, TMX3, SEPTIN10, SEC23A, PDLIM7, SMU1, MYO1B, DPYSL2, AKT1, EEF1A2, PEX1, CSRP2, RPL32, SRPRA, TRMT1, SYNJ2, GCLC, FBL, SLC25A3, TCP1, RAB32, FSCN1, ZC3HAV1, AP2M1, PABPC4, INTS7, NUP210, PDS5A, HSP90AB1, TRIP13, LONP1, AP2B1, VDAC2, NUP214, ACACA, NOP56, GBE1, BAG3, DDB1, ABCF2, AGRN, RUVBL2, CGAS, G6PD, H1-0

Column: 12943_2025_2320_MOESM6_ESM.xlsx-S5_04_Venn-DEPs-Unnamed_38
Genes (246): SF3B3, AGPS, TGM2, PKM, WDR33, NUDCD1, PLRG1, APEH, EIF2D, DHCR7, GBE1, PRPF3, TRA2B, DNAJC2, HSPA1A, AHCY, PSMB5, SEC23A, ZC3HAV1, LMNB1, UTP18, RDX, MKRN2, FASTKD4, DDX56, MAD2L1, FLNA, DDX24, HSP90AB1, WDR82, ASF1B, PPP2R5D, WDR1, TMEM43, SLC12A2, PPP4R3A, RPS8, RAB32, PLAA, RBM14, MCM7, IMPA1, CNOT1, GPD2, CSNK1A1, NUDT3, MYO1B, YES1, DDX54, SPTBN1, ABCF2, PRKDC, ACADVL, FSCN1, AP2B1, PDE12, RELA, RPS9, GSPT2, MAP2K3, AGRN, HNRNPU, ETF1, TKT, LIMS1, RPL32, TBL1XR1, TARS1, AKT1, TWF1, POLR1G, PEX1, SRPRA, EEF1A2, SAMM50, SMU1, CAPN1, RPL6, SPATS2L, PPAN, DHX9, TOP1, DDX39A, RPL3, RAB1B, TMX2, MCM5, CCT6A, RUVBL2, CIRBP, SNX6, SLC25A5, UPF1, FASN, CGAS, MYOF, PSMD12, PHAX, STXBP1, PDLIM7, SPAG5, TNS3, CSRP1, IMPDH2, PCYOX1, CDC5L, SUGP2, GCLC, BUB1B, SLC25A3, SEPTIN7, RPS13, COPB2, HSP90AA1, ITSN1, POP1, RAB13, RPF2, TFRC, PLEC, GTF3C1, HDLBP, FBL, GAK, DLD, COPG2, WDR77, RNF213, RPL18A, NUP214, GNPDA1, ANLN, CUL1, DDB1, EPHA2, NCAPG, RPN1, WIZ, TRIP13, LNPEP, ERF, PUF60, RPS6KA1, LRPPRC, NCEH1, RANBP3, RPL4, RACK1, DPP9, SNRNP200, CHAMP1, NARS1, TAX1BP1, AP2M1, CCDC59, HSPA4, EEF1A1, PABPC4, RHEB, H1-0, ACOT9, AGAP3, EIF2S3, TRMT1, LONP1, SYNJ2, NOP56, CYFIP1, MCAT, ATP5F1C, ESYT1, DPYSL2, ZMYM2, PDS5A, VDAC3, POGZ, KIFBP, BMP8A, GCN1, SEC24C, TASOR, CSRP2, TXNRD1, XRCC6, GET3, TRAM1, YBX1, HLTF, RPL21, TIMM44, SEPTIN10, DNMT1, VARS1, PARP1, VDAC2, GSPT1, EIF4A3, DPYSL3, PRPF19, LGALS8, TACO1, SMC3, RRM2, AP1G1, PNPT1, AP1M1, CBX8, CLTC, NQO1, AHCYL1, CPNE1, NUP210, RTCA, RPL7, PDS5B, AIFM1, BAG3, ERLIN1, TMX3, COPB1, G6PD, EML4, TCP1, SACM1L, COPA, EIF3L, ACACA, FXR1, PRMT5, SND1, OSBP, GSR, NUP155, ALDH1A3, INTS7, RPS23, UAP1, PSMA3, FLNB, STEAP3, FLNC, MTHFD1, TLN1, SMARCA5, AP3S1, FMR1
